Gene lists read by software from the paper's tables and supplementary files (Rummagene). Names were converted to human gene symbols, whatever the organism studied; row order is not kept.

Genes (2363): AADAC, ABCA12, ABCA3, ABCA5, ABCA8, ABCC3, ABCC6, ABCC9, ABCD3, ABHD12, ABHD2, ABI3BP, ABRACL, ACADL, ACADSB, ACAT1, ACBD3, ACKR4, ACOXL, ACP3, ACSS1, ACSS3, ACTG1, ACTMAP, ACTR3, ADA, ADA2, ADAM15, ADAM8, ADAM9, ADAMTS6, ADAP1, ADAR, ADCY3, ADGB, ADGRL3, ADHFE1, ADISSP, ADM, ADM2, ADORA1, ADRB1, ADRB2, ADRM1, ADSS2, AFF3, AGBL1, AGER, AGTR2, AHI1, AHNAK2, AIF1L, AIFM2, AIM2, AK1, AK4, AK7, AK8, AK9, AKAP13, AKAP14, AKAP6, AKAP9, AKNA, AKR1B10, AKR1C1, ALDH1A1, ALDH2, ALDH3B1, ALDH6A1, ALDOA, ALG3, ALKAL2, ALOX15, ALOX15B, ALPK1, ALPL, ALPP, ALYREF, AMD1, AMH, AMIGO2, AMOTL2, AMPH, AMT, ANAPC11, ANG, ANGPTL4, ANK3, ANKMY1, ANKRD1, ANKRD18A, ANKRD22, ANKRD29, ANKRD34B, ANKRD39, ANKRD66, ANKRD9, ANKUB1, ANLN, ANOS1, ANTKMT, ANXA2R, ANXA9, AOC1, AP1S1, AP1S3, AP2S1, AP3S1, APEX2, APH1A, APLP1, APOA1, APOBEC4, APOH, AQP1, AQP4, ARC, ARFGEF3, ARHGAP18, ARHGAP24, ARHGAP31, ARHGEF25, ARHGEF26, ARHGEF38, ARL13B, ARL16, ARL4A, ARL8A, ARMC10, ARMC2, ARMC3, ARMC9, ARPC1A, ARPC1B, ARRB1, ARX, ASAP1, ASB11, ASF1B, ASPG, ASPHD1, ASPM, ATAD2, ATAD3A, ATF7IP2, ATIC, ATOH8, ATP10B, ATP13A4, ATP23, ATP2C2, ATP5IF1, ATP6V0A4, ATP6V1C1, ATP8A1, ATPSCKMT, AUP1, AURKAIP1, AURKB, AVEN, AVL9, AXIN1, AZU1, B3GALT6, B3GAT1, B3GNT3, B4GALNT1, B4GALNT4, B4GALT2, B9D1, B9D2, BAG2, BAK1, BARX2, BATF, BBLN, BBOF1, BBS4, BCAS4, BCL7C, BCLAF1, BCO2, BCR, BEAN1, BEND6, BEX2, BEX4, BICD1, BID, BIN1, BIRC5, BIRC7, BLTP2, BMAL2, BMF, BMP2, BMP3, BMPR1B, BNC2, BNIP3, BOLA3, BOP1, BPIFB1, BRCC3, BRDT, BRINP1, BRINP3, BRIX1, BST2, BTBD6, BTG1, BTG2, BYSL, BZW1, C10orf67, C10orf95, C11orf16, C11orf24, C11orf97, C12orf56, C14orf132, C16orf46, C16orf86, C16orf89, C17orf67, C1QA, C1QB, C1QL4, C1QTNF12, C1QTNF6, C1orf122, C1orf141, C1orf162, C1orf35, C1orf50, C1orf87, C2, C20orf204, C21orf58, C22orf15, C22orf23, C2orf72, C2orf81, C4BPB, C4orf46, C5AR1, C6, C6orf118, C6orf141, C8G, C8orf34, C8orf76, C8orf82, C8orf88, C9orf72, CA12, CA2, CA5B, CA8, CA9, CABCOCO1, CACHD1, CACNA2D2, CACNG6, CACNG8, CAD, CADM1, CADM2, CALB2, CALCOCO1, CALU, CAMK2N1, CAMTA1, CANT1, CAP1, CAPG, CAPN1, CAPN13, CAPN3, CAPN9, CAPS, CAPS2, CAPSL, CARD11, CARD9, CARHSP1, CARS1, CAT, CATIP, CATSPERD, CATSPERE, CAVIN2, CAVIN3, CBLC, CBX1, CBX2, CBX3, CC2D2A, CCDC112, CCDC13, CCDC137, CCDC141, CCDC146, CCDC167, CCDC17, CCDC170, CCDC180, CCDC181, CCDC28A, CCDC30, CCDC39, CCDC60, CCDC69, CCDC71L, CCDC74A, CCDC78, CCDC8, CCDC81, CCDC85B, CCDC86, CCDC88A, CCDC88B, CCDC88C, CCL15, CCL20, CCL3L3, CCL8, CCM2, CCNA1, CCNA2, CCNB1, CCNB2, CCND1, CCND2, CCNE1, CCNF, CCNG2, CCNL1, CCNQ, CCT2, CCT3, CCT5, CCT6A, CCZ1, CD109, CD163L1, CD164L2, CD276, CD302, CD36, CD38, CD4, CD7, CDA, CDC20, CDC34, CDC42EP2, CDC42EP5, CDC45, CDC6, CDCA3, CDCA4, CDCA5, CDCA8, CDH11, CDH16, CDH2, CDH24, CDH26, CDH3, CDH6, CDH7, CDHR3, CDHR4, CDK1, CDK16, CDK20, CDK4, CDKL1, CDKL5, CDKN2A, CDKN3, CDON, CDR2, CDR2L, CDSN, CDT1, CDYL, CEACAM1, CEACAM4, CEACAM5, CEACAM6, CEACAM7, CEBPA, CELF2, CELSR3, CENPA, CENPC, CENPE, CENPF, CENPH, CENPK, CENPN, CENPU, CENPV, CENPW, CEP126, CEP55, CEP83, CERCAM, CERS6, CES1, CETN2, CFAP100, CFAP107, CFAP119, CFAP126, CFAP144, CFAP157, CFAP184, CFAP206, CFAP210, CFAP263, CFAP276, CFAP299, CFAP300, CFAP410, CFAP43, CFAP44, CFAP45, CFAP46, CFAP47, CFAP52, CFAP53, CFAP54, CFAP57, CFAP58, CFAP61, CFAP65, CFAP69, CFAP70, CFAP73, CFAP74, CFAP77, CFAP91, CFAP95, CFAP96, CFI, CFL1, CFTR, CGAS, CGNL1, CHCHD2, CHI3L2, CHIA, CHKA, CHL1, CHLSN, CHMP4B, CHPF, CHRDL2, CHST15, CHST9, CIAO1, CIB2, CIBAR2, CIMAP1B, CIMAP3, CIMIP1, CIMIP2B, CIMIP5, CIMIP6, CIPC, CIRBP, CISD2, CISH, CIT, CKAP2L, CKLF, CKM, CKS1B, CLDN18, CLDN6, CLDN8, CLEC2B, CLHC1, CLIC5, CLMB, CLPTM1L, CLSPN, CLSTN3, CLTB, CLU, CLXN, CMTM3, CNIH4, CNOT11, CNOT2, CNP, CNPY2, CNR1, CNTD1, CNTN1, CNTNAP3B, CNTRL, COA4, COA7, COA8, COCH, COL11A1, COL13A1, COL17A1, COL18A1, COL1A1, COL3A1, COL4A1, COL4A3, COL4A5, COL5A2, COL6A2, COLEC12, COLGALT1, COLGALT2, COMTD1, COQ4, CORIN, CORO1B, COX20, COX8C, COXFA4L2, COXFA4L3, CPAMD8, CPB2, CPD, CPE, CPSF1, CPSF6, CPTP, CRABP1, CRABP2, CREB5, CRELD2, CRISP2, CRMP1, CRTAC1, CRYAB, CSF3, CSF3R, CSK, CSMD3, CSNK2B, CSPP1, CSRP2, CT83, CTDSP2, CTHRC1, CTNNA1, CTNNBIP1, CTSA, CTSB, CTSE, CTSH, CTSV, CTSW, CTTN, CTTNBP2, CTXND1, CXCL10, CXCL14, CXCR3, CXXC5, CYB5A, CYBC1, CYBRD1, CYC1, CYP27A1, CYP27B1, CYP2F1, CYP2J2, CYP2S1, CYP4B1, CYP4X1, CYRIA, CYRIB, CYSRT1, CYTH3, DACT2, DAP, DAPK1, DAPK2, DARS1, DAW1, DBI, DBN1, DBNDD1, DCAF13, DCC, DCDC1, DCDC2, DCDC2B, DCK, DCUN1D5, DDC, DDX11, DDX60, DENND10, DENND3, DENND4A, DENND5B, DENR, DEPDC1, DEPDC1B, DEPTOR, DGAT1, DGKZ, DGUOK, DHODH, DHRS11, DHRS2, DIAPH2, DISP2, DKC1, DKK1, DLC1, DLEC1, DLG2, DLGAP4, DLGAP5, DLL3, DLX1, DLX2, DMD, DMRTA2, DNAAF1, DNAAF3, DNAAF4, DNAAF6, DNAAF8, DNAH1, DNAH10, DNAH12, DNAH3, DNAH5, DNAH6, DNAH7, DNAH9, DNAI1, DNAI2, DNAI3, DNAI4, DNAI7, DNAJC22, DNAJC5, DNMT3A, DNTTIP1, DOC2A, DOK5, DOK6, DPH2, DPP7, DPY19L2, DPYSL3, DRAM1, DRAP1, DRC1, DRC10, DRC11, DRC12, DRC2, DRC3, DRC7, DRC9, DSC2, DST, DTHD1, DTYMK, DUOX1, DUOXA1, DUS1L, DUSP23, DYDC2, DYNC2H1, DYNLRB2, DYNLT2B, DYNLT4, DYNLT5, DZANK1, DZIP1L, DZIP3, E2F1, E2F3, EBAG9, ECE1, ECHDC1, ECRG4, ECT2L, EDEM1, EDN2, EEF1A2, EEF1AKMT3, EEF2KMT, EFCAB10, EFCAB12, EFCAB6, EFEMP1, EFHB, EFHC2, EFHD1, EFHD2, EFNA3, EFNA4, EFNB2, EGLN1, EGLN3, EGR1, EHBP1L1, EIF2AK1, EIF3B, EIF4EBP1, EIF6, ELAPOR1, ELAPOR2, ELFN1, ELOB, ELOC, ELOVL4, EMB, EMP2, EMP3, EN2, ENKUR, ENO1, ENO2, ENO4, ENOPH1, ENOSF1, ENPP2, ENPP4, ENTPD2, ENTREP1, ENY2, EPHA10, EPHA3, EPHB2, EPHB4, EPHX1, EPHX2, EPHX4, EPM2AIP1, EPN1, EPPIN, ERBB4, EREG, ERICH2, ERICH3, ERO1A, ERV3-1, ESAM, ESD, ESYT2, ESYT3, ETV4, ETV5, EVA1B, EXOSC4, EXOSC5, EXTL3, EYA1, F11, F12, F8A1, FAAP20, FABP3, FABP4, FABP5, FABP6, FADD, FAM111B, FAM171B, FAM178B, FAM184A, FAM216B, FAM220A, FAM222B, FAM229B, FAM234A, FAM3C, FAM47E, FAM81B, FAM89B, FAM9C, FANK1, FAP, FASN, FBH1, FBLIM1, FBXL5, FBXL6, FBXO15, FBXO17, FBXO41, FCRLB, FERMT1, FEZF1, FGB, FGF11, FGF14, FGF19, FGF7, FGFBP2, FGFR2, FGFR3, FGGY, FGR, FHAD1, FHDC1, FHL2, FHL3, FIBCD1, FIBP, FILIP1, FKBP10, FKBP9, FLACC1, FLAD1, FLRT2, FLRT3, FMN1, FMO2, FMO3, FNDC4, FNTA, FOLR3, FOS, FOXG1, FOXM1, FOXP1, FOXP2, FRMD3, FRMD4B, FRMD5, FRMPD2, FRS2, FRY, FRZB, FSCN1, FTH1, FTO, FTSJ1, FXYD2, FXYD4, FXYD5, FYB2, G6PD, GABARAPL1, GABRB2, GADD45B, GADD45G, GALK1, GALNT14, GAMT, GANC, GAPDH, GAPVD1, GARIN4, GAS2L2, GAS6, GAS7, GASK1B, GATA2, GATA3, GATM, GCG, GCNT3, GCNT4, GDPD3, GFER, GFUS, GGCT, GGH, GGT6, GGTLC1, GID8, GINS2, GIPR, GIT1, GJB3, GJB7, GKN2, GLB1L, GLCCI1, GLIPR2, GLRX2, GLRX3, GLRX5, GMDS, GNA12, GNB1, GNMT, GNPNAT1, GNPTAB, GOLGA7B, GOLGA8B, GOLIM4, GOLM1, GON7, GOSR2, GPAT4, GPATCH4, GPD1, GPD1L, GPD2, GPI, GPM6A, GPN1, GPR153, GPR162, GPRIN1, GPRIN2, GPS1, GPSM2, GPT2, GPX3, GRAMD1C, GRAMD2A, GRB10, GRIN2D, GRIN3B, GRK2, GRK5, GRM1, GSAP, GSTA2, GSTA3, GSTA4, GTF2E2, GTF2IRD2B, GTF3A, GTSE1, GUK1, GZMB, GZMH, H1-0, H2AC6, H2AZ1, H2AZ2, H2BC5, HACD1, HBA1, HBA2, HBB, HCAR2, HCN1, HDAC1, HDAC3, HDHD5, HEBP2, HEG1, HERC1, HERC5, HERC6, HES4, HES6, HHIP, HHIPL2, HILPDA, HIRIP3, HJURP, HLA-DMB, HLA-DOA, HLA-DOB, HLA-DPA1, HLA-DPB1, HLA-DQA1, HLA-DRA, HLF, HMBS, HMGA1, HMGA2, HMGB3, HMGCR, HMGN5, HMMR, HNF4G, HOATZ, HOMER3, HORMAD1, HOXA3, HOXB2, HOXB3, HOXB4, HOXB5, HOXB6, HOXB7, HOXB8, HOXB9, HOXC10, HOXC11, HOXC4, HOXC6, HOXC8, HOXC9, HP, HPGD, HPRT1, HRAS, HS3ST5, HS3ST6, HS6ST2, HSD17B13, HSD17B4, HSD17B6, HSD17B8, HSD3B7, HSDL2, HSF1, HSF2, HSPD1, HSPE1, HTR1D, HTR3A, HYAL1, HYCC1, HYDIN, HYI, IARS2, ICMT, ID1, ID2, ID3, IDI1, IER2, IFI16, IFI27, IFI35, IFI44, IFI44L, IFI6, IFIH1, IFITM10, IFNGR2, IFT38, IFT46, IFT74, IFT80, IFT81, IFT88, IGF2, IGF2BP3, IGFALS, IGFBP3, IGFBP7, IGFL2, IGSF10, IKZF4, IL11, IL15RA, IL17C, IL17RE, IL20RA, IL20RB, IL27RA, IL33, IL34, IL36RN, IL37, IL5RA, IL6R, IL7, ILF2, IMP4, IMPDH1, INF2, INPP1, INSIG1, INSR, INTS13, IQUB, IRAK1, IRAK1BP1, IRF7, IRS1, IRX3, ISG15, ISM1, ISYNA1, ITGA1, ITGA2, ITGA5, ITGAV, ITGB1, ITGB1BP1, ITGB4, ITLN2, ITM2C, ITPKA, IYD, IZUMO2, JADE1, JAK3, JCHAIN, JPH3, JPT1, JUN, JUNB, JUP, KANSL1L, KCMF1, KCNE1, KCNJ2, KCNJ5, KCNJ8, KCNMB4, KCNN3, KCNN4, KCNQ2, KCNRG, KDELR2, KDELR3, KDM2A, KIAA0408, KIF14, KIF18B, KIF19, KIF21A, KIF27, KIF2C, KIF3C, KIF4A, KIF6, KIF9, KIFC1, KIFC2, KISS1R, KLB, KLC3, KLF15, KLF7, KLHDC9, KLHL23, KLHL6, KLK10, KLK11, KLK12, KLK5, KLK6, KLK7, KLRD1, KNDC1, KNOP1, KPNA2, KPNB1, KREMEN2, KRT10, KRT13, KRT16, KRT23, KRT27, KRT4, KRT6A, L3MBTL4, LAGE3, LAMA4, LAMP3, LAMP5, LAMTOR2, LAPTM4B, LASP1, LCA5L, LDHA, LDLR, LDLRAD1, LDOC1, LEFTY1, LEKR1, LEMD1, LFNG, LGALS1, LGALS9, LGALSL, LGI2, LGI3, LGR4, LHX1, LHX9, LIAT1, LIMCH1, LIMD2, LIMK1, LIN7A, LLPH, LMNB2, LMTK3, LNX2, LOXL2, LPAR3, LPGAT1, LPL, LRCH2, LRFN4, LRIF1, LRIG1, LRIG3, LRMDA, LRP2, LRRC10B, LRRC14, LRRC20, LRRC23, LRRC27, LRRC34, LRRC36, LRRC42, LRRC43, LRRC46, LRRC49, LRRC56, LRRC59, LRRC71, LRRC74B, LRRIQ1, LRRK2, LRRN3, LRTOMT, LSM10, LSM2, LSM4, LSR, LSS, LST1, LTB4R, LUZP1, LXN, LY6D, LY6E, LY6G6C, LY6K, LYNX1, LYPD1, LYPLA1, LYRM9, LZIC, LZTFL1, MAB21L4, MACROD2, MACROH2A1, MAD2L1, MAD2L2, MAFG, MAGEH1, MAGI1, MAGI3, MAK, MAN2A1, MANEAL, MANF, MAP1A, MAP3K19, MAP4K4, MAP6, MAPK10, MAPK12, MAPK15, MAPRE1, MAPRE3, MARCKSL1, MB, MBNL1, MBOAT2, MCCC1, MCEMP1, MCM6, MCRIP2, MCUB, MDFI, MDH1B, MDK, MDM2, MEA1, MED11, MEGF6, MEIS3, MELK, MELTF, MESP1, MEST, METTL1, METTL26, METTL5, METTL8, METTL9, MEX3A, MEX3D, MFAP2, MFSD12, MFSD2A, MGAT4B, MID1, MID1IP1, MIF, MIF4GD, MIIP, MIOX, MIPEP, MKI67, MKX, MMAB, MMD, MMP1, MMP11, MMP13, MMP17, MMP9, MMRN2, MND1, MOAP1, MOB1A, MORN1, MORN2, MORN3, MORN5, MPG, MRC1, MRGBP, MRNIP, MROH1, MROH6, MRPL11, MRPL12, MRPL15, MRPL17, MRPL36, MRPL37, MRPL9, MRPS10, MRPS16, MRPS17, MRPS30, MRPS31, MRPS34, MS4A15, MS4A4A, MS4A8, MSMB, MSMO1, MSRB1, MSRB3, MT1F, MT1X, MT2A, MTA1, MTCH2, MTFR1, MTHFD1L, MTHFD2, MTMR3, MUC13, MUC15, MUC21, MUC3A, MUC6, MUCL3, MX1, MX2, MYB, MYBL2, MYCBPAP, MYEOV, MYH9, MYL6B, MYLK, MYO19, MYO1G, MYO9A, MZT1, MZT2A, MZT2B, N4BP2L1, N4BP2L2, NAA10, NAALADL1, NARF, NARS2, NAT9, NAV1, NBEA, NBL1, NCAPG, NCAPG2, NCF1, NCK2, NCKAP5, NCMAP, NDC80, NDRG1, NDRG2, NDUFAF8, NDUFB9, NDUFS6, NDUFS8, NEB, NEBL, NECAB1, NECTIN1, NECTIN4, NEDD4L, NEFH, NEK10, NEK11, NEK5, NEK6, NELL2, NENF, NETO2, NEURL1, NFATC4, NFE2L3, NHERF1, NHERF2, NHLRC4, NHSL1, NICOL1, NIM1K, NKG7, NLN, NME1, NME2, NME4, NME5, NMNAT2, NMU, NOC2L, NOL4L, NOMO1, NONO, NOSIP, NPDC1, NPEPPS, NPHP1, NPLOC4, NPM3, NPR1, NPW, NQO1, NR0B2, NR2E1, NR2F1, NR4A1, NRBP1, NRG1, NRM, NSUN2, NT5C3B, NT5DC1, NTAN1, NTAQ1, NTM, NTMT1, NTN4, NTS, NUDT1, NUF2, NUP107, NUP155, NUP58, NUP62, NUPR1, NUSAP1, NWD1, NXPH4, OAS1, OAS3, OCIAD2, ODAD1, ODAD2, ODAD4, ODAM, OLA1, OLFM2, OMG, ORC6, OSBPL6, OSCP1, OSMR, OSR2, OSTC, OXTR, P2RY6, P3H1, P3H2, P3H4, P4HB, P4HTM, PACC1, PACRG, PAFAH1B3, PAG1, PAICS, PAIP1, PAIP2B, PAK1IP1, PALMD, PARP1, PARPBP, PAX7, PBK, PC, PCDH17, PCDH7, PCDH9, PCDHB3, PCDHB9, PCDHGA6, PCGF2, PCLAF, PCP4, PCSK2, PDCD2L, PDCD5, PDCD6, PDE3A, PDE4D, PDE6D, PDE6G, PDE8B, PDE9A, PDGFC, PDIA2, PDIA4, PDIA6, PDK1, PDK4, PDLIM5, PDLIM7, PDP1, PDXK, PDZD2, PEAK1, PEBP1, PEBP4, PELO, PER1, PFDN2, PFDN4, PFKFB2, PFKP, PGAM1, PGAP4, PGC, PGD, PGK1, PGP, PHACTR1, PHACTR3, PHB1, PHF19, PHIP, PHLDA1, PHLDA2, PHLDA3, PIAS1, PIBF1, PID1, PIERCE1, PIGA, PIGR, PIH1D2, PIMREG, PIP5K1B, PITPNC1, PITX1, PKIB, PKM, PKMYT1, PKN1, PKP3, PLA2G1B, PLA2G3, PLA2G4F, PLA2G7, PLAT, PLAU, PLAUR, PLCH1, PLCXD2, PLD5, PLEC, PLEK2, PLEKHA8, PLEKHB1, PLEKHF1, PLEKHN1, PLEKHS1, PLIN5, PLK1, PLLP, PLOD1, PLOD2, PLOD3, PLP2, PLTP, PMEPA1, PMM1, PNRC1, PODN, PODNL1, PODXL2, POFUT1, POLDIP2, POLR2F, POLR2H, POMC, POU2AF1, POU3F2, POU3F4, PPARGC1A, PPAT, PPIC, PPID, PPIL6, PPM1G, PPM1L, PPM1N, PPOX, PPP1CA, PPP1R13B, PPP1R14B, PPP1R14D, PPP1R18, PPP1R35, PPP1R36, PPP1R3G, PPP1R42, PPP1R9B, PPP2R5A, PPP4C, PPP4R4, PRAME, PRAP1, PRDX5, PREB, PRELID1, PRELID2, PRKAB1, PRKAR1A, PRKCD, PRKCQ, PRKCZ, PRKD1, PRMT8, PROCR, PROM1, PRPF19, PRR11, PRR29, PRRX1, PRRX2, PRSS12, PRSS27, PRSS3, PRTFDC1, PRTN3, PRUNE2, PSAT1, PSCA, PSMA7, PSMB2, PSMD1, PSMD14, PSMG3, PTAFR, PTCHD1, PTDSS1, PTGDS, PTGES2, PTGFR, PTGS2, PTK2, PTN, PTP4A1, PTPN13, PTPRH, PTPRM, PTPRT, PTTG1, PUSL1, PXDN, PXMP4, PYCARD, PYCR1, PYGO1, PZP, QDPR, QPCT, R3HDM4, RAB10, RAB32, RAB34, RAB40B, RAB5C, RAB5IF, RABGAP1L, RABIF, RABL2A, RABL2B, RAC1, RAC2, RAC3, RAD51, RADX, RALA, RAMP1, RANBP1, RANGAP1, RAP1B, RASGRF1, RASSF4, RASSF9, RBAK-RBAKDN, RBCK1, RBFOX2, RBL2, RBM17, RCAN2, RCC2, RCN1, RCN3, RCOR2, RECQL4, REEP1, REPS2, RER1, RETREG1, RETREG2, REV3L, RFNG, RFTN1, RFX2, RFX3, RGCC, RGS1, RGS10, RGS14, RGS17, RGS19, RGS20, RGS22, RHBDF1, RHBDF2, RHEB, RHOC, RHOD, RIBC1, RIIAD1, RIMS3, RIPOR2, RMDN2, RNASE1, RNASEH1, RND1, RNF13, RNF135, RNF157, RNF187, RNF212, RNF213, RNF222, ROBO2, ROBO3, ROPN1B, ROPN1L, RORB, RP1, RPGR, RPL39L, RPP25, RPS19BP1, RPS21, RPS6KA4, RPS6KB2, RPUSD1, RRAD, RRM2, RRP7A, RSPH1, RSPH14, RSPH4A, RSPH9, RTBDN, RTKN2, RTN4RL2, RUFY3, RUSC1, S100A10, S100A16, S100A2, S100A9, SACK1A, SACK1D, SACM1L, SALL4, SAMD15, SAMD4A, SAMD5, SAPCD2, SAT2, SATB1, SAXO2, SAXO4, SBF1, SCAI, SCARF1, SCGB1A1, SCGB3A2, SCML1, SCN1A, SCN1B, SCNM1, SCNN1G, SCRIB, SDF2, SDF2L1, SDF4, SDR16C5, SEC14L3, SEC14L4, SEC14L6, SECISBP2L, SECTM1, SELENBP1, SELENOP, SEMA3A, SEMA4A, SEMA4B, SEMA4C, SEMA6A, SEMA6D, SERINC2, SERPINB2, SERPINF1, SERPING1, SERPINI1, SESN1, SETBP1, SFRP4, SFRP5, SFTPA1, SFTPA2, SFTPB, SFTPC, SFTPD, SGO1, SH2B2, SH3BGRL, SH3BGRL3, SH3BP2, SH3GLB1, SH3PXD2B, SH3RF2, SHANK2, SHARPIN, SHISA4, SHISAL1, SHMT2, SIGMAR1, SIPA1, SIPA1L2, SIX3, SKA1, SKA2, SKA3, SKAP2, SLC10A2, SLC10A3, SLC12A2, SLC16A1, SLC16A10, SLC16A11, SLC16A12, SLC16A2, SLC16A3, SLC16A7, SLC16A9, SLC19A3, SLC1A7, SLC22A15, SLC22A4, SLC24A3, SLC25A15, SLC25A25, SLC25A36, SLC25A37, SLC25A39, SLC25A43, SLC27A3, SLC29A4, SLC2A1, SLC2A4RG, SLC30A2, SLC35E3, SLC35F2, SLC35G2, SLC39A1, SLC39A10, SLC39A11, SLC39A4, SLC39A8, SLC45A4, SLC46A2, SLC4A4, SLC51A, SLC51B, SLC52A2, SLC67A1, SLC7A2, SLC7A8, SLCO1B3, SLCO2A1, SLCO4A1, SLCO4C1, SLFNL1, SLPI, SLX9, SMAD9, SMARCA5, SMARCB1, SMIM15, SMIM24, SMIM3, SMOC2, SMS, SMTN, SMYD4, SNAP29, SNCA, SNCG, SNF8, SNORC, SNRNP25, SNRPA1, SNRPE, SNRPG, SNTA1, SNTN, SNX10, SNX14, SNX25, SNX30, SNX6, SNX8, SNX9, SOBP, SOD2, SOHLH2, SOX11, SOX4, SOX5, SP6, SPA17, SPAG17, SPAG4, SPAG5, SPAG6, SPAG8, SPARCL1, SPATA17, SPATA18, SPATA4, SPATA6, SPATA6L, SPATS2L, SPDEF, SPEF1, SPEF2, SPEG, SPHK1, SPINK1, SPINK2, SPMIP6, SPN, SPOCK2, SPP1, SPRR1B, SPRR2D, SPSB1, SPTB, SPTBN2, SPTSSA, SRD5A1, SRD5A3, SRGAP1, SRGAP3, SRM, SRP72, SRPK1, SRPK3, SRPX2, SRRM3, SRSF5, SSH2, SSH3, ST3GAL4, ST3GAL6, ST6GALNAC2, ST6GALNAC4, STAMBPL1, STARD13, STARD3, STAT1, STC2, STEAP1, STEAP2, STEAP4, STIM1, STK32A, STK33, STK39, STMN1, STMN2, STMN3, STMND1, STOML2, STOML3, STOX1, STRA6, STRIP2, STUB1, STX11, STX19, STX1A, STX2, STXBP1, SUB1, SULF1, SULT1A1, SUMO2, SUMO3, SUN2, SUN3, SUPT4H1, SVBP, SYBU, SYNE1, SYNE2, SYNE3, SYNGR3, SYT1, SYT12, SYT15, SYT7, SYT8, TACC1, TACC2, TACC3, TACR2, TAF10, TAGLN, TAGLN2, TAP1, TAPT1, TARS1, TBC1D16, TBC1D4, TBC1D7, TBK1, TBX2, TCAF2, TCEAL2, TCF3, TCF4, TCN1, TCTN1, TDO2, TDRD3, TEAD2, TEAD4, TEDC2, TEKT1, TEKT2, TEKT4, TENM3, TENT5B, TENT5C, TESC, TESMIN, TEX14, TFAP2A, TFAP2D, TFF1, TGFA, TGFB1, TGFBR2, TGFBR3, TGFBR3L, TGM2, THEM6, THRB, TIMCC, TIMM17B, TIMM8A, TIMM8B, TIMP1, TIMP2, TINAGL1, TIPE1, TIPRL, TK1, TKTL1, TLCD1, TLCD2, TLCD4, TM2D2, TM4SF4, TMBIM1, TMC6, TMC8, TMED6, TMEM106C, TMEM116, TMEM130, TMEM132A, TMEM14A, TMEM150C, TMEM154, TMEM160, TMEM165, TMEM167A, TMEM177, TMEM178A, TMEM183A, TMEM184A, TMEM184B, TMEM185B, TMEM190, TMEM191C, TMEM200B, TMEM212, TMEM213, TMEM220, TMEM231, TMEM232, TMEM243, TMEM245, TMEM44, TMEM51, TMEM54, TMEM62, TMPRSS11E, TMPRSS3, TMPRSS4, TMSB10, TMT1A, TMUB1, TNFAIP1, TNFRSF12A, TNFRSF18, TNFRSF21, TNFSF15, TNIP2, TNNC1, TNNC2, TNNI2, TNNT1, TNNT2, TNNT3, TOB1, TOGARAM2, TOMM22, TOP2A, TOP6BL, TOX, TOX2, TP53INP1, TP53RK, TPBG, TPD52L2, TPI1, TPM2, TPM3, TPM4, TPPP, TPPP3, TPSAB1, TPSB2, TPX2, TRA2B, TRAF4, TRAF7, TRAM2, TRAPPC3, TRIM31, TRIM47, TRIO, TRIOBP, TRMT9B, TROAP, TRPM2, TRPM8, TSC22D1, TSEN54, TSFM, TSGA10, TSHZ2, TSKU, TSNAXIP1, TSPAN17, TSPAN19, TSPAN31, TSPAN5, TSPAN7, TSR3, TSTD1, TTC12, TTC16, TTC21A, TTC29, TTC9, TTLL10, TTLL9, TTN, TTYH1, TTYH3, TUBA1B, TUBA4B, TUBB, TUBB2B, TUBB3, TUBG1, TWF1, TWIST1, TWIST2, TXN, TXNDC17, TXNL4A, TYMS, TYRP1, UBA2, UBALD2, UBE2C, UBE2D2, UBE2E3, UBE2F, UBE2I, UBE2J2, UBE2S, UBE2T, UBE2Z, UBFD1, UBL3, UBL4A, UBTD1, UBXN10, UCK2, UCN3, UFD1, UHRF1, ULBP2, ULK2, ULK4, UNC119, UNC119B, UNC5CL, UPK2, UPK3B, UPP1, UQCC2, UQCC3, UQCC5, UQCRH, UQCRHL, USP2, USP51, USP54, UTS2, UVSSA, VAMP2, VARS1, VAT1, VCAM1, VCAN, VCF1, VDAC1, VEPH1, VGF, VGLL1, VIL1, VIM, VMO1, VPS13A, VPS37C, VSIG1, VTCN1, VTI1B, VWA3A, VWA3B, WDR12, WDR38, WDR4, WDR45B, WDR49, WDR54, WDR72, WDR81, WDR93, WFDC3, WFS1, WIF1, WNT10A, WNT4, WWC2, WWC3, XAGE1A, XDH, XKR9, XPOT, XPR1, YBX1, YDJC, YEATS4, YKT6, YPEL1, YRDC, YTHDF1, YWHAG, YWHAH, YWHAZ, ZBBX, ZBTB16, ZBTB20, ZC2HC1A, ZC3H15, ZDHHC11, ZDHHC11B, ZDHHC18, ZFAND2A, ZFHX4, ZFP64, ZFPM2, ZFTRAF1, ZFYVE19, ZIC2, ZMAT1, ZMYND10, ZMYND12, ZNF106, ZNF114, ZNF135, ZNF217, ZNF300, ZNF385B, ZNF512B, ZNF560, ZNF581, ZNF593, ZNF680, ZNF706, ZNF71, ZNFX1, ZP3, ZPR1, ZWINT, ZYX
Column: 13059_2024_3237_MOESM3_ESM.xlsx-Table_S5-edgeR-Table_S5_Real_data_3_temporal_expression_gene_list

Genes (132): ADAM28, AFF3, ALDH1A1, ASCL1, ATF3, BAALC, BCL2A1, BLK, BMP7, CARD11, CAV1, CCN4, CCNB1, CCNB2, CCNE1, CDC6, CDH17, CDK1, CDK5R2, CDKN3, CDX2, CHL1, CRYAB, CSF1, CSF3, CSF3R, CT45A1, CTNND2, CXCL1, CXCL2, CXCL3, CYP24A1, DDIT3, DLX5, DPPA2, E2F3, EEF1A2, ESPL1, ETV4, EZH2, FASN, FEZF1, FGF5, FGFR2, FGFR3, FGFR4, FGR, FHL2, FOSL1, FOXG1, FOXM1, FOXQ1, GATA6, GPM6A, GPM6B, HAS1, HES6, HLF, HMGA2, HOXA9, HOXD13, HOXD9, ID1, IGF2, IGF2BP1, IL7R, IRF4, KIF14, KLF2, KLF4, KSR2, LCN2, LHX1, LIN28B, LMO2, LMO3, MCF2, MLLT11, MMP12, MSI1, MUC1, MUC4, MYB, MYCN, NKX2-1, NOTCH4, OLR1, OTX2, PADI2, PBK, PDGFB, PITX2, PLAC8, PLK1, PPARG, PPP1R14A, PRAME, PRDM16, PRKCE, RET, ROS1, S100A7, S100A8, SACK1D, SBSN, SERTAD1, SIX1, SMR3B, SNCG, SOX2, SSX1, STRA6, STYK1, SYT1, TBX3, TKTL1, TLX1, TMPRSS2, TNS4, TP63, TSPAN1, TSPY1, TWIST1, TYRP1, UBE2C, UCHL1, UHRF1, WNT3, WT1, ZBTB16, ZIC2, ZNF703
Column: 13059_2024_3237_MOESM3_ESM.xlsx-Table_S6-Table_S6_Real_data_3_validation_gene_list

Paper: PMC11020788 (part 1 of 3)
